Paper: PMC4121659
Gene lists read by software from the paper's tables and supplementary files (Rummagene). Names were converted to human gene symbols, whatever the organism studied; row order is not kept.

Column: v1.xml-Table_3-Gene
Genes (12): NRAS, PIK3CA, NOTCH4, KDR, BRAF, MET, ALK, PTEN, ERBB4, KIT, PDGFRB, PDGFRA
